Paper: PMC6621562
Gene lists read by software from the paper's tables and supplementary files (Rummagene). Names were converted to human gene symbols, whatever the organism studied; row order is not kept.

Column: NIHMS1516905-supplement-Sup_Table_2.docx-0-mTOR_signaling_component
Genes (22): AKT1S1, ATG13, TSC2, ITFG2, RB1CC1, PHLPP1, SGK1, TFEB, CAD, ULK1, PDCD4, RPS6KB1, PTPA, INPP5D, TSC1, PRRT2, MAPK7, SZT2, CLIP1, TBC1D7, PTEN, KPTN

Column: NIHMS1516905-supplement-Sup_Table_2.docx-0-Deubiquitinase
Genes (21): DEPDC5, USP7, USP18, WDR24, WDR59, OTUD3, USP13, UCHL5, CYLD, USP22, USP10, PAN2, USP15, USP20, USP46, NPRL2, USP1, USP8, OTUD7B, USP4, NPRL3

Column: NIHMS1516905-supplement-Sup_Table_2.docx-0-Deubiquitinase_1
Genes (16): USP10, USP20, OTUD7B, UCHL5, USP46, USP18, USP8, CYLD, USP7, USP1, USP22, USP4, USP13, USP15, OTUD3, PAN2
